Paper: PMC4319975
Gene lists read by software from the paper's tables and supplementary files (Rummagene). Names were converted to human gene symbols, whatever the organism studied; row order is not kept.

Column: pone.0117418.pdf-0-Gene
Genes (7): CFAP57, CTRC, LRRC7, ORC1, PGAM5, SPEN, STIL
